Paper: PMC6955310
Source: Rummagene, which extracts columns of genes from supplementary tables. Genes are given as human symbols even where the study used another organism, and not in the table's order.

Column: pnas.1902145116.sd03.xlsx-Sheet1-gene_human; pnas.1902145116.sd04.xlsx-Effects_pvals_GENES_LM_A2V_CD40-Unnamed_10; pnas.1902145116.sd04.xlsx-Effects_pvals_GENES_LM_A2V_CD40-Unnamed_50
Genes (1103): CCL22, FRS3, ANKRD24, CD79B, MUSK, EXOC3L2, CD200R1L, P2RY1, ERF, NUAK2, DIPK1C, HTR3B, IGSF5, PTGER2, TST, GLRA3, GAL3ST2, GFPT2, SLC1A1, CMTM2, CLRN1, TAF15, CYREN, PHOSPHO2, DNAJB4, ROM1, CATSPERZ, MEOX2, ITFG2, LIG4, TRIM45, AIF1L, KAZALD1, LYPD8, ZBTB3, TBL2, PIDD1, ANKRD2, MINAR1, EVPL, FAS, PGPEP1, VGLL3, BCL2L14, CXCR4, PNOC, PTPRU, IL1R1, FXR2, DHX38, ALAS2, TMEM52B, TAGLN3, C7orf57, FCER1G, H2AC18, KLK10, C11orf52, RPGRIP1, PKHD1L1, TRPC1, TNNT3, CCDC160, SPIC, ITGB8, PLEKHA5, DCP1A, PTPN14, TNNI3, RAB19, PKD1L3, PHLDA2, GSTK1, ADAM12, SLC26A3, ZNF780B, GPR150, CHST2, FHIT, DHRS9, PAPSS2, GRHL3, MROH8, DRC10, EMCN, ELAPOR2, ADORA2A, GPR33, PAK4, DNASE1L3, PLA2G2E, CKAP2, PDSS2, PER2, CDK5RAP2, PEMT, VCAN, IL10, MYPOP, GCH1, CHRNA5, PPL, MBOAT1, SORCS2, CCDC125, TNFSF12, JPH4, OR5V1, ATP13A3, DNAAF19, PLXND1, UPP1, RTTN, UBD, TTLL11, CDC25C, CCR9, KLK12, PTX3, LY6G5B, FIBIN, IL17A, PTPRR, RNASEL, MUSTN1, IPCEF1, FAM187B, SLC68A1, TMEM63A, TUFT1, WDR91, EXO1, WDR24, CISH, DKK3, MAP3K11, OSGIN1, MYOZ2, CAPN3, MORN5, GEN1, KCNJ2, ADORA1, GUCY1A1, PHKG1, CLCF1, CAMK2N1, SLPI, PPP1R1B, ANKS6, SPDL1, C1QTNF9B, TSEN15, CAPG, COQ7, CAPN6, N4BP2, CHSY3, ST6GAL1, SLAIN1, TRIM32, ZFP57, HES7, IGFALS, CALCB, ATAD5, TBX10, EPB41L3, UGT1A6, MX2, RIOX2, KDM4D, DMGDH, MPZ, MFRP, HSPA13, TMOD1, C3orf18, EPS8L3, TNFSF9, LYSMD1, EIF5A2, ALX4, SLC25A34, YDJC, MST1, NAT10, KLHL13, EPN2, CENPB, BGLAP, TOM1, DGKG, DMRT2, LGALS3, PTMS, PDE3B, ATF6, ATP6V0A1, ANK3, CCNB2, TIAM1, KLHL23, CAMK1G, SLC48A1, BHLHE41, SLC19A3, HAUS6, MPV17L2, SOWAHA, WHAMM, RBP7, CLEC12B, EHD1, RBP4, SMAD6, GSPT2, RGS16, TNFAIP2, PIWIL1, SPMIP6, KIF15, LY6G6C, STBD1, PHYHD1, TMEM67, CCDC146, KATNIP, FZD9, MEST, GRIN3A, ERG, ENO2, IMMP2L, MPND, FGG, ELAVL3, ULK4, PGM3, ZAP70, ERCC8, TEX15, LRRTM1, GUCY2C, ZCCHC3, ZNF213, DUSP5, PAQR7, GRIA3, DNAH9, TFAP2B, BEST1, ZNF112, SPIRE2, KLRG2, CDA, CRIPTO, EGF, NEURL3, BAG2, MROH7, PRF1, TNIP3, OXLD1, IP6K3, WNT10B, ZGLP1, ILDR2, CLDN2, WDR83, NEK2, HSPA1A, TRIM9, ACSM3, AXIN2, SYT17, TNFSF8, LDHC, CSPG5, FHL5, KRTDAP, BCL2L15, VSTM5, TPK1, TOMM20L, PIR, GULP1, OTOS, EFNA4, ARID3B, THAP1, CTSK, PHAF1, DRC9, SLC49A4, PLP1, CXCL9, ASS1, FUT9, GPR83, LRRIQ1, CLEC4D, POU3F2, PLXDC2, TNFRSF13C, ZNF416, IRGM, PLEKHD1, PCOLCE2, DPYSL3, SLC6A4, HEY2, LALBA, IFNK, MAS1, SLC2A10, IL33R, ISOC2, UBE3D, CNTD1, SLC2A4, CEP128, DLL4, C3orf52, ACSL6, TULP2, PIWIL4, SH3BGRL2, DLX6, TMEM51, ZNF267, KY, LY6K, PP2D1, TMEM37, S100A1, LRP2BP, TARM1, ACKR3, FNDC1, NXN, ATP2B3, TMEM117, LMCD1, PDGFD, RND2, RBPMS, BMPER, ARSB, OXSM, WTIP, CHST13, CLHC1, POU4F2, TRPM3, CLNK, ENPP6, SLC36A2, APOLD1, KLHL4, LIPH, HTRA1, SGSM2, ZNF559-ZNF177, DSC2, SEMA4G, HMGN3, POLE, CCDC138, POU6F2, LRRK2, HMGA1, DTNBP1, CALHM6, TMEM267, PRRG3, PDE10A, GCM2, FPR2, DORIP1, PROM2, LRBA, CCDC152, PLCE1, LPAR2, CACNA2D4, ACTRT3, SAFB2, CPN1, PMS1, SYNE4, MCEMP1, CAV1, RIC8A, C1orf74, TRPM4, EXOC3L4, ENO4, IL2RG, POF1B, BST1, DAAM1, MTURN, SH2D4B, TTC9, CD80, CYP11A1, RRH, OLFML2B, CLEC1A, WDR7, RALGDS, CRLF2, PMAIP1, ZNF773, TRIP13, ATP8A2, SLC38A7, CTSE, PIANP, CYP1A1, HORMAD2, NMNAT2, SLC39A5, ARHGEF26, KCNJ8, KIF23, CD6, SLC10A1, B4GALNT2, IL12B, PNLDC1, CPA3, IL36R, RASGRP3, ECSCR, EPB41L4A, C16orf89, TANK, NXT2, AMIGO3, ACOD1, JUND, GIPR, HAAO, LARGE2, MNS1, DOK5, ISLR2, ZSWIM3, ADAMTS8, SERPINA3, MRM2, AHCYL2, ABCC2, RGS12, ITLN1, ARMC9, RBMS3, TGFBR1, CLDN19, TSNAXIP1, PROCR, CD274, ANXA9, CALML5, BTD, MYBL2, DACT1, DYNLT2, E2F2, LRRD1, NTN1, PPP2R2C, RAI1, ZCCHC12, C2orf80, TPM2, FADS2, CLEC4E, SCG2, GNAZ, PRSS1, FAM167A, COXFA4L3, GEM, LTF, POU2AF1, DISP1, ADAMTS5, MS4A2, PPP1R42, PRR15, NES, ARHGEF37, TEC, SMO, COL23A1, ZNF791, PSTPIP1, TEAD2, SCHIP1, HDC, GBP6, ADRA1A, PARP6, IL31RA, BTN2A2, ITGBL1, PLA2G2D, H2AC6, SETMAR, FABP4, MARCKSL1, SYCE1, GBP5, MGAT4C, LRRN3, THEM5, SIRT1, DCBLD2, CSTF2, APOC1, TMEM176A, ITGAE, CXCL12, ELAC2, VPS13C, RAB17, IL22, MSGN1, TMEM144, COMT, CSRNP2, SUSD2, SIX6, MCOLN2, ALOX15, ANKRD13B, HSH2D, LRIG3, TIAM2, SLCO3A1, ESAM, TBX2, HACD1, ACTN1, STEAP3, LDLR, RND1, EPHX2, FFAR4, ADRA2A, URB1, GBP2, SCML4, PPP1R36, ACVR1B, AEBP1, KLHL40, GPC6, IKZF4, EFCAB5, KLK3, ABLIM2, SIX3, CC2D2A, CST7, PRDM5, PRORP, SERPINE1, IFT70A, APBB1, PLAU, NBEA, SCN1A, DRAM1, TAMALIN, VAMP5, DNTT, TCEA3, NLGN2, MEFV, FZD10, IL4I1, DLX1, CIDEB, TSHZ2, ETV1, GPR132, ICAM5, CCDC8, REC114, TMEM92, CREB3L4, TGM5, FAT2, TMEM151A, LMNB2, ACP5, QPCT, MAFF, GATA5, FBXO40, BCR, RGS3, FAHD1, RS1, NAV3, ACER2, LDHB, HEPH, SPAG1, PTHLH, TM4SF5, TRIM16, SLC2A3, TTLL7, XCL1, ZNF7, FRMD7, ITGA9, KRT79, PSD, LST1, HBB, FBXO4, SHISA4, STK32B, PTPRN, OPRD1, DYNC2LI1, IGF2R, LAYN, GHRL, IL23R, CELF4, BCL6B, CWF19L1, PF4, SNX31, CTNNAL1, KLRB1, CD28, TENM1, DLL1, SH3BGR, LRIG1, FCER1A, MARVELD1, IFNB1, NLRP12, RGS9, FMO2, VMA12, ADGRL4, MYLK3, COLQ, MAPKAPK2, ZBTB37, ZFHX2, GUCY1B1, RNF17, ZNF558, C1QTNF6, NID2, KIF4A, AP3B2, KCTD17, SEMA4C, ASPRV1, TMTC4, TNFSF18, TP63, LGALS3BP, MSH6, FAM110C, CHCT1, DDX51, TRMO, MUTYH, C19orf67, HAVCR2, RAB44, GRM1, TSPOAP1, USP19, ADAD1, SLC7A4, LINS1, CLCN5, ANGPTL7, GABRA3, GSTM1, C1QTNF12, CHST11, LIPC, TMEM207, CLEC4M, CXCL10, SLC17A6, LRRC3, SLC9A4, TNFRSF8, TBC1D16, PARD3, ECHDC3, EMID1, C3, CRABP2, PHOSPHO1, PIP5K1B, TRPC3, NECAB2, GAREM1, SOCS3, CD207, TUBAL3, GIN1, IL7R, SPIRE1, XYLT1, CAPNS2, CLN8, ELAPOR1, NR1H3, SYCP2, UTP20, SHB, ASPNAT, LDLRAD1, PDZD7, FBXL2, ADM2, CDK18, BICC1, SPRR1A, MKRN3, CCL24, ZNF282, LCAT, TPD52L1, F9, ITGA2B, MFAP3L, SPC25, TFPI2, CORO2A, ZNF688, GCNT3, SNCA, ITPRID1, MATN2, MYH15, TMEM54, NAA16, SYNE1, SEC14L2, EGFL7, KCNA3, PLAG1, SLC35G2, ST8SIA1, THBS2, RPL23A, GPR31, S100A4, KBTBD11, VPREB1, TNIP2, SLC46A1, C1S, NLRP6, ZNRF3, GNGT2, GALNS, KLF8, CFAP52, ERICH2, TPPP, DOC2B, CDH5, FAM171A2, PCBD1, CLGN, CDH1, NLGN1, COX4I2, NEK10, ENO3, COL6A6, PGPEP1L, KANSL1L, INCENP, ADAM8, CDC42EP2, ITGA7, RIIAD1, HPSE, ATP8B1, LCN6, SYT14, ANGPT2, PLEKHA4, ADAP1, SPRY3, SLC45A4, ESRRB, ZNF212, SAXO2, NOXO1, ZNF705A, CELSR1, TTC27, GRPR, MAP3K9, CPA4, FOXP4, MYO6, CD247, TOM1L1, LEMD3, DUSP1, RHOV, ACAP1, BMP8A, TRAF1, CD177, MMP2, ZDHHC9, AIPL1, SYN1, CCDC171, OBP2B, TPSAB1, CATSPER3, RASL12, IMPDH1, FBF1, MTFP1, RASGEF1A, CTSF, IFI30, GPT2, KCNE5, ARNT2, SDR42E1, PNMA1, PGAP3, CD209, CRAT, OR2Z1, CEP55, ADCYAP1R1, EDNRB, MRGPRX1, PRRG2, ZNF711, ADCK5, ZC2HC1A, MCM6, ADAMTS4, CACNB2, SNRPN, PRRT3, IRF4, BEND4, KIF21A, VCAM1, TFF1, LYZ, BFSP2, EEF1AKMT2, AQP1, RTN4RL1, POPDC2, TIMP2, LIME1, TNNI1, TRIM58, RTN4RL2, PLEK2, PPP6R2, GREM1, WIZ, GPR18, KCNQ3, HSF5, CYP2S1, CYP1B1, ACKR2, SPEF1, PHF13, HPDL, LOXL3, CMC4, DZIP3, SARM1, CCL19, IL2RA, ASB11, ADAMTS14, ADORA3, SH2D6, TMEM108, LURAP1, GIMAP1-GIMAP5, CCR7, PRKD1, AWAT2, ZSCAN10, GSTT1, SSUH2, ELAC1, CYP4B1, MTMR10, LRRC4B, IL5RA, BBS9, ARAP3, EDN1, GDPGP1, CPNE7, ASB10, CHRNA2, GPR15, KCNE3, MAP3K10, ADGRG3, CFP, HOOK1, OXTR, ANKRD22, FCSK, KRAS, PPARG, GDF3, SPATA45, BPIFB1, ARHGAP10, CLDN4, C10orf90, LRRN2, EEPD1, ITIH5, UBALD2, FABP5, MICB, F10, PDCD1LG2, ZNF358, FSCN1, ABHD3, NAALADL1, RAC3, REG3G, M1AP, ANAPC16, PRSS3, RAG2, F5, SFRP2, SRPK3, PDGFC, SELE, ZFP3, ETV4, MEX3C, HNF1A, LMO7, MEIG1, LAMA5, PTGFRN, DRP2, CCR6, RPRML, XK, CFAP43, SH2D4A, TNIK, SFTPD, PABPC4L, RHOBTB3, ASPH, RIMS2, NUPR1, INF2, CAVIN1, PSAPL1, CYP24A1, PCDHA11, AMACR, SUN2, HBA1, PGM1, SELP, ANGPT4, BDH2, FANCC, THADA, CLMP, RNF222, HAVCR1, LRSAM1, KCTD21, ZNF23, SYTL5, OTX1, ATCAY, MMP16, PARP8, LRRIQ3, FTH1, SAMD1, CCDC167, CACNA1E, TMEM252, FPR1, IL34, ELFN1, PDYN, CEP72, FIRRM, TNFRSF17, HCAR1, PLXNA1, SERPINA1, MCTP1, TMEM79, HMGA2, RSPH3, BAHD1, GFER, ADNP, CXCL13, FABP12, MEGF6, PDZK1IP1, ARHGEF40, SYNGR3, BEX1, EGFLAM, EFNB3, ALDH1A1, KDELR3, VPS11, TMEM176B, CCNF, CRACDL, PLCH1, HS3ST3B1, TFF3, RAMP1, FXYD2, UCMA, SH2D1B, MYB, GPNMB, CLCA2, GRAMD2A, CLCN2, ZNF618, ZKSCAN4, DACT3, TBX18, TRIM68, SPMIP4, CD7, HS6ST2, SBK1, PID1, STX11, ASGR2, CENPU, MAP3K13, PTP4A3, SLC25A38, SLC22A12, GCSAM, LMNA, TM4SF20, B4GALT2, PRSS57, SLC39A2, PCDH17, ATP6V1G3, MRGPRX3, MEOX1, RGS9BP, HPSE2, PGM2L1, BOK, UPP2, FLVCR2, AGER, SLC5A9, ZNF704, GNPDA1, ANGPTL3, PTBP2, CEACAM1, FKBP14, P2RX1

Column: pnas.1902145116.sd04.xlsx-CD31EC_genes-Unnamed_3
Genes (207): CELF4, PRR15, TTLL7, CRAT, BST1, SLC25A38, ACKR2, CCNF, CWF19L1, OLFML2B, AMIGO3, VPS13C, PRRG2, POLE, KRAS, GBP6, SLC38A7, TMEM144, GALNS, WDR24, LEMD3, FAM167A, ZNF282, RBMS3, ZBTB3, ACVR1B, GIN1, ANAPC16, ISOC2, PHAF1, PLP1, TRPC3, PGM1, FCSK, OXSM, GNPDA1, FKBP14, LYSMD1, TRIM32, KCNJ2, AHCYL2, CFAP43, C1QTNF6, CDH1, TBL2, NAT10, PTP4A3, ZSWIM3, PEMT, LARGE2, ANXA9, VSTM5, FIBIN, TEC, UTP20, ADORA2A, MCM6, BOK, THADA, IL36R, SH2D4A, LIG4, CD247, CMC4, WIZ, TRIP13, ANKRD2, ZNF267, MSH6, KDELR3, LALBA, CENPU, PCDH17, EEF1AKMT2, TRIM16, ACKR3, KIF23, TMEM267, C1orf74, VPS11, GDPGP1, BAHD1, CHSY3, PIDD1, TNIP2, RSPH3, THBS2, CXCL9, MUTYH, CSRNP2, BCL6B, WDR91, ITGA9, SIRT1, KBTBD11, TST, C1QTNF12, CXCR4, PGM2L1, FXR2, PAK4, TMEM79, OSGIN1, RIOX2, TOM1, BBS9, KLK10, EDNRB, CLN8, CYREN, TRPM4, LRIG1, PHOSPHO2, GFER, KANSL1L, ITFG2, BTD, RIC8A, ETV1, TFPI2, BAG2, SAFB2, TMEM51, ELAPOR1, TMEM37, CISH, SAMD1, PAQR7, CEP128, ACAP1, AGER, ZNRF3, ZNF773, PPP1R36, MKRN3, PRDM5, MEGF6, WDR83, CCDC138, ECHDC3, CEP72, TANK, CLCA2, HEPH, NTN1, KCNE3, ZFP3, CLDN4, PGM3, ATP13A3, SLC35G2, PARP8, ST6GAL1, RGS12, ERCC8, RNASEL, CPNE7, COX4I2, HS3ST3B1, FZD10, CSTF2, FANCC, PRORP, DCBLD2, SYNE4, IFT70A, ELAC2, ROM1, COQ7, VMA12, ADCK5, DDX51, ZNF7, PDSS2, TMEM63A, PHF13, LINS1, MPV17L2, KCNJ8, TMTC4, IKZF4, ANKRD22, ZNF780B, HSPA13, DAAM1, STEAP3, SPIRE1, VCAN, MFAP3L, TRMO, MRM2, GPR31, BICC1, GIMAP1-GIMAP5, ELAC1, SLC45A4, LRSAM1, PDE3B, FNDC1, MTFP1, ZNF688, TTC27, TPK1, CDA, DCP1A, MTURN, NEURL3

Column: pnas.1902145116.sd04.xlsx-MF_genes-Unnamed_3
Genes (129): FPR2, GPR132, C16orf89, CLMP, APOLD1, PARP6, C3, CAVIN1, EHD1, HPSE, CAMK2N1, DUSP5, TGFBR1, SLC48A1, TAF15, PSTPIP1, SOCS3, RTTN, POLE, MAFF, RALGDS, ZNF704, CAPN3, MEFV, CLEC4D, MPND, ARSB, GPR18, S100A4, PLXDC2, DUSP1, RTN4RL1, CAPG, ACTN1, NUPR1, M1AP, F5, TNNI3, MICB, PLAU, ALOX15, LMNA, F9, CCL19, GSTT1, FSCN1, MATN2, CKAP2, TNFAIP2, IPCEF1, FXYD2, IGF2R, ASPH, ZNF705A, COXFA4L3, SLC49A4, GEN1, LIPH, PF4, NAA16, EPB41L3, LY6K, LAYN, IFNB1, TNFSF9, TNFSF8, DNASE1L3, MAPKAPK2, BHLHE41, ARHGAP10, SERPINA3, RND1, GSTM1, CST7, FABP4, SPIC, PDYN, IL2RA, FAS, CAV1, CTSK, ECSCR, MUSTN1, LRRC3, CTSE, ARAP3, PLEKHA5, ITGAE, CCDC125, COLQ, AQP1, MCOLN2, CALHM6, PID1, ARMC9, SEC14L2, HTRA1, IL10, THAP1, TMEM252, GEM, IL2RG, VAMP5, IL7R, SELP, PHYHD1, CDC42EP2, MARVELD1, UBD, PLXNA1, TNFRSF13C, RGS3, MINAR1, SH2D1B, RASGRP3, CLEC4E, HAUS6, CENPB, RAMP1, ASS1, SERPINE1, TSEN15, MARCKSL1, NR1H3, SLCO3A1, CD79B, DPYSL3, ADGRG3, ADORA3

Column: pnas.1902145116.sd04.xlsx-CD8T_genes-Unnamed_3
Genes (65): ADAP1, PTBP2, DHX38, CCDC167, XCL1, ANGPT2, GSTK1, LY6G5B, ATAD5, ZNF212, RGS16, TFF1, EMID1, CDK5RAP2, USP19, CLGN, SLC46A1, CD79B, BEND4, ENO2, CD7, CD200R1L, TMEM67, TNNI1, KCTD17, RGS9, QPCT, GCSAM, SAFB2, HES7, FCER1G, C3orf18, EPB41L4A, ASPRV1, HMGA1, GCH1, C11orf52, KLRB1, APBB1, MYBL2, GPC6, PLXND1, STX11, HAVCR2, S100A1, PRF1, CLNK, ADAM8, E2F2, ADAMTS14, DTNBP1, INCENP, PPP6R2, BCL2L14, TNIP3, IMPDH1, RASL12, IMMP2L, N4BP2, SLC2A3, ATCAY, KDM4D, PTGER2, IL10, LTF

Column: pnas.1902145116.sd04.xlsx-CD4T_genes-Unnamed_3
Genes (48): RASGRP3, ZNF791, POPDC2, SFRP2, CLDN2, HAAO, SH3BGRL2, IGSF5, SNCA, PDZK1IP1, PRSS1, UPP1, MEX3C, LYPD8, DKK3, CPA3, COMT, IL1R1, MUTYH, PHKG1, TUFT1, SDR42E1, IL23R, WHAMM, TRIM68, OR5V1, ENO3, ITGA7, CYP1A1, DISP1, ADORA3, DYNC2LI1, FADS2, FAHD1, LDLR, ZC2HC1A, TMEM79, ZNF267, UBALD2, JUND, PIANP, TPSAB1, ZNF416, EXO1, MYO6, IL34, GNAZ, IL36R
